Gene lists read by software from the paper's tables and supplementary files (Rummagene). Names were converted to human gene symbols, whatever the organism studied; row order is not kept.

Genes (316): NSFL1C MTRF1 MEIS2 MKRN2 ZMYM3 ARMH3 GRPEL2 CSTF2T CDC16 HDIP1 LTN1 KLHDC9 SOX5 NUDCD3 CACNG8 GOLGA3 OPA1 TUT7 TRMU ZC3HC1 ZNF165 CTDSP2 NXT2 ZNF623 WDR24 NR1H2 LAS1L CYP2A6 TVP23B CSNK1D ANAPC5 KIF22 TMEM41A DMAP1 PDCD2 STOML2 COMMD2 GMEB2 ZNF302 KCTD5 ZNF837 ATPAF1 RFX3 POLR3B TRDMT1 TEFM PSMF1 RBM28 ZNF391 ARL6IP4 TACO1 GOLM2 DUS1L MLEC CYREN MED18 MDGA1 NKAP WDR31 AGK PLA2G7 TLR6 AMOTL1 RPS19 ATL2 USPL1 ZNF770 GBA1 MECOM TARS2 RAB18 GALNT13 IFT56 ZNF461 EIF2D RAD54L2 NDUFS7 SEC22B WDR36 MRPL3 EDC4 TSSC4 INO80B ATXN7L2 MEIG1 MAN2C1 NDUFAF1 ZNF341 FEM1B B4GALT7 ZNF384 RPS15 ACOT9 NXN AP1G1 MTR DPP9 PHKA2 ADGRA2 EEFSEC TARS1 FAIM FRA10AC1 RUVBL1 CCNC SLC39A3 CPSF1 DHX33 PGAM5 EIF3F SIRAL2 YJU2 DPY19L4 ANKRD40 TOP3B COPS7B BCL9 TBC1D13 SCN1B CCDC97 MRPS22 ZNF710 COX16 SMG8 DRG2 CPPED1 SF3A3 ACSF3 NSD2 SDHAF3 MTOR CCAR2 E2F3 SAR1B MCOLN1 KMT2A CCDC57 C8orf33 IFTAP NAA20 MRPL44 ZNF579 FZD1 SELENOH MED23 DPH7 CHN2 MTMR9 MTHFD2L HDAC8 ADPRHL1 SLC4A11 DSTYK DCP1A VPS13B NPAS3 ZSCAN9 SMIM11 RNF6 KLHL20 COQ3 UBIAD1 THEM4 ALKBH3 C17orf75 GBP3 SLC12A5 AQR GTF3C3 DDX55 PLEKHM3 NAV3 MCAT MFSD12 OTUD7B MTG1 GTF3C5 CFAP298 PGK1 SLC25A53 ZNF790 C10orf88 NDUFC2-KCTD14 BMS1 TTC4 ZNF827 SEC13 ISY1 ZNF462 BRF2 DDX1 EXD2 ALG10 MNAT1 LSG1 UTP3 MRPS31 PXK TMX4 CXXC4 ANXA2 HASPIN BRWD3 REXO4 TMEM128 KRR1 AGO3 AP3S2 SEMA3A AFG2B TMEM242 SHOX2 FOXN3 INTS5 ZSCAN22 MRPL39 SNRPB STX6 AURKAIP1 FAM220A IPO4 BAZ2A HOXC8 SLC39A13 PCYT1A FOXS1 COPS4 UQCC6 GET4 TBC1D19 MTIF2 MRPL16 TSEN15 RBBP5 BBS1 EMC4 SCAND1 CHCHD2 LAMP1 RFX7 MBTPS2 TTC23L TUT1 PDGFB BANP CSTPP1 DCAF10 DPAGT1 AAR2 SLC35H1 ZNF205 TMEM101 MRPL48 TMA16 TNRC18 RRP15 RTTN GIPR MRPL58 PRDM6 NEU3 DNAJC25-GNG10 TSLIG3B MKRN3 SNRNP27 NUP54 ZBTB45 RSPH3 DLST BLOC1S6 LMAN2 PEMT STX16 HNRNPA1L2 RPL29 TEDC1 PHF21A RPL35 PYURF RPS7 SLC44A1 ZNF768 ALG10B CLK4 ATG5 ZNF410 FBXW8 AP5Z1 ATR SLC33A1 CLK3 MTERF4 ZMPSTE24 ZNF181 CAPNS1 TOR1AIP1 ZFP62 VPS25 FBXO22 ECHDC1 SYNPO2 HUS1 SLC35A3 MRPL1 CDK5RAP1 TUBGCP3 IPPK EIF4G1 ZER1 SEC11A KMT2B SNX16 C18orf21 ZNF846 NOL12 VPS51
Column: 41467_2018_6247_MOESM4_ESM.xlsx-S1_12_ZZZ3_ChIP-seq_in_KD_WT-Nearest_TSS
Caption: first investigated its role in ZZZ3 binding to chromatin. We performed ChIP-seq experiments in H**1**  Supplementary Data 1

Genes (192): DCAF10 DLGAP4 ZMPSTE24 TATDN3 ZNF391 ERCC6L2 MKRN3 PHB2 CYP2A6 TUT1 EXD2 C3orf18 FAIM ANAPC5 UBIAD1 NMNAT1 NSD2 C10orf88 ZNF341 COA6 NXN ALG10 VTI1A COQ4 CLK3 KDM4C ACOT9 ZNF570 AGK KCNMA1 AURKAIP1 DPP9 NBPF20 ZSCAN22 JRK CDK5RAP1 RPL29 PLA2G7 BANF1 ISY1 GBA1 WDR36 KRR1 DTWD1 SLC35A3 EFCAB7 MRPL3 SF3B6 GTF3C5 SYNJ2BP-COX16 CDKN2A ZNF462 UQCC6 PGAM5 METTL15 METTL9 PDGFB RAP1GAP2 CSNK1D POLR3B STX6 BMS1 FBXO22 BAZ2A MRPL16 OTUD7B CYREN CFAP298 EIF2D ZBTB20 KCNJ5 TEDC1 VPS25 DCHS2 NFIC HOXB3 TRMU BLOC1S6 ATXN7L2 GEMIN7 TSEN15 RPS20 VPS51 ARL6IP4 EIF4E2 SDHAF3 GTF3C3 MRPL48 ARHGEF3 DCDC1 RNF6 NOL8 PUS10 SHARPIN NAA20 NRXN2 SEC13 DRAP1 ZNF410 COQ3 MRPS18C EXD3 ZNF461 PEMT MRPL1 NME1-NME2 SOX5 TNPO3 AQR INTS14 MAN2C1 KCTD5 KIAA0586 PHF21A DPYD OPA1 TTC4 ACSF3 GTPBP3 ADAP1 IPO4 PDCD2 COPS7B CPNE8 SENP5 ADAMTSL2 FBXW8 TTC23L ZNF837 AAR2 DPAGT1 CUL4A RAP2C NUMBL TMEM242 HCN2 MRPL30 TMEM129 SLC27A5 SNX16 TMX4 EDC4 ZNF165 SNRPB PTPN21 TBC1D19 TBC1D13 IGHMBP2 C12orf76 PRKG1 SEC11A TACO1 CCNC TARS1 NUDCD3 NPAS4 NBPF8 CPPED1 TMEM41A STOML2 NDUFB3 NUP54 CCDC97 ATPAF1 USPL1 NSFL1C SELENOH ADPRHL1 TXN2 NCOA2 TOR1AIP1 LMAN2 HIGD2A BCL6 RAG2 MECOM BMPR2 MRPL13 C8orf33 RFX3 MPHOSPH10 MRPL44 DNAJC2 CTDSP2 THEM4 ASAP1 NTM PSMF1 DDX1 SF3A3 ALG3 FBXL15
Column: 41467_2018_6247_MOESM4_ESM.xlsx-S1_13_ZZZ3_ChIP-seq_in_KD_F821A-Genebody
Caption: first investigated its role in ZZZ3 binding to chromatin. We performed ChIP-seq experiments in H**1**  Supplementary Data 1

Genes (245): NDUFC2-KCTD14 CAPNS1 USPL1 CSTF2T ACSF3 RBM28 AGK ZNF391 FZD1 DCAF10 GBA1 WDR24 ZNF770 MRPL44 SDHAF3 OTUD7B WDR31 ZNF341 LMAN2 TMX4 EIF3F MRPL3 OPA1 EDC4 ADPRHL1 MAN2C1 RFX3 BAZ2A SEC22B REXO4 TMEM128 NDUFS7 GOLGA3 RNF6 SAR1B CCAR2 RPS7 RBBP5 PEMT SLC44A1 NDUFAF1 DHX33 TACO1 STOML2 STX6 ZNF837 ZNF579 EIF2D ZMPSTE24 RAD54L2 SLC35A3 NPAS3 CYP2A6 MKRN2 RRP15 C10orf88 COQ3 TOR1AIP1 TBC1D13 SHOX2 CFAP298 ZNF165 HNRNPA1L2 CSTPP1 TVP23B SNX16 ZNF846 CLK3 IFT56 MRPL58 SCRT1 MECOM DMAP1 NUP54 DUS1L GTF3C5 SLC39A13 BCL6 TMEM242 ANAPC5 MTERF4 BLOC1S6 C18orf21 FBXO22 NXN TSLIG3B TEFM KLHL20 SOX5 IFTAP MRPL48 ZSCAN22 MRPL1 TRMU WDR36 NKAP AURKAIP1 FAIM NSD2 NAA20 DNAJC25-GNG10 MTMR9 SEC13 TNRC18 PXK STX16 EEF1A1 ARL6IP4 UBIAD1 GET4 PGK1 PHF21A DPY19L4 ZMYM3 TUT1 UQCC6 ATPAF1 DDX55 TARS1 C17orf75 PGAM5 AQR TOP3B VPS13B MLEC RSPO2 DPP9 TTC23L ALG10 PDGFB SLC33A1 LAS1L FEM1B CDK5RAP1 ZBTB45 BRWD3 TEDC1 MNAT1 CCDC97 RPL29 BANP COPS7B CSNK1D PHKA2 COMMD2 LSG1 CCDC57 MED23 COX16 GMEB2 TXN2 RTTN BBS1 KLHDC9 ALKBH3 DDX1 NUP153 MRPL39 CCNC PCYT1A EXD2 HOXC8 B4GALT7 ZNF302 MCAT PYURF MTOR PLEKHM3 NOL12 EEFSEC MRPL16 NR1H2 IPPK SNRPB RUVBL1 SEC11A ISY1 POLR3B ZNF462 MTIF2 ZER1 TARS2 ANXA2 KCTD5 AAR2 TUBGCP3 NUDCD3 DPAGT1 DCP1A FBXW8 BMS1 PSMF1 DRG2 ZNF410 PDCD2 YY1 KRR1 CPSF1 VPS51 THEM4 UTP3 ZNF461 CTDSP2 CYREN INTS5 YJU2 CPPED1 VPS25 PLA2G7 FRA10AC1 C8orf33 TTC4 GRPEL2 INO80B KCNJ5 SLC39A3 FOXS1 EMC4 MRPS31 SNRNP27 TSEN15 MFSD12 ACOT9 SEMA3A ZNF205 SF3A3 NPAS4 GTF3C3 BRF2 DSTYK TBC1D19 SMG8 IPO4 AP3S2 TMEM41A MKRN3 ALG10B MBTPS2 SELENOH ANKRD40 MDGA1 ATXN7L2 GOLM2 PRDM6 NSFL1C
Column: 41467_2018_6247_MOESM4_ESM.xlsx-S1_13_ZZZ3_ChIP-seq_in_KD_F821A-Nearest_TSS
Caption: first investigated its role in ZZZ3 binding to chromatin. We performed ChIP-seq experiments in H**1**  Supplementary Data 1

Genes (234): ZSCAN22 STAG1 SNRPB NAA20 ABHD13 NKIRAS2 C17orf75 NUMBL ARL6IP4 ATPAF1 VPS51 COPS7B NDUFB3 TTC23L ARHGEF3 ROCK2 SLC35A3 SLC27A5 ZNF462 ZFHX4 RAG2 TMX4 PRDM6 NUDCD3 ACSF3 PDCD2 C18orf21 PRKG1 TSEN15 CYP2A6 NGB RNF6 OPA1 MED18 RFX3 TNPO3 RPS20 LMAN2 ADAP1 ORC6 KBTBD4 MEIS2 CFAP298 ZNF408 HOXB3 GTF3C3 ZNF710 UBIAD1 TBC1D13 CLIC5 BAZ2A MRPL44 RPL37 ZNF596 KDM4C RSPH3 DRG2 CLMP SYNJ2BP-COX16 NOL8 CYREN MRPL48 BMS1 ZNF668 TIMM29 EDC4 NFIC GTPBP3 METTL9 CLK3 AFG2B SYNPO PRDM10 PHF21A GBA1 C3orf18 TEDC1 RPL35 CCDC97 NME1-NME2 ZNF341 METTL15 PTPN21 NBPF8 C10orf88 PLA2G7 BLOC1S6 TMEM129 SMG8 NREP DLGAP4 MRPL30 HDAC8 ERI1 KIAA0586 TRDMT1 MRPL1 NCOA2 RAP2C NIPBL CUL4A NSFL1C KCNJ5 NSD2 NMNAT1 ZNF391 MRPS18C DCAF10 HCN2 HDIP1 AGK ZMPSTE24 SHARPIN C8orf33 RPL29 AURKAIP1 EIF2D ZNF570 CHN2 TOR1AIP1 NUP54 EXD2 SOX5 DPP9 TMA16 DDX1 TRMU NTM ADPRHL1 PEMT NBPF20 SELENOH DPYD ANAPC5 TMEM242 NFIA C12orf76 EXD3 THEM4 PHB2 DPAGT1 MECOM DRAP1 PDXK CPLX2 COQ3 BANF1 SF3A3 ERCC6L2 TATDN3 STARD3 WDR36 NRXN2 GTF3C5 FBXO22 TBC1D19 EFCAB7 TIGD6 BMPR2 YIPF3 STX6 ATXN7L2 IGHMBP2 UQCC6 ZNF165 FBXL15 USPL1 TMEM41A NXN CSNK1D MPHOSPH10 MRPL13 EIF4E2 AAR2 ALG3 ACOT9 ZNF837 MBTPS2 FAIM STOML2 CPPED1 MKRN3 INTS12 PSMF1 INTS14 MRPL16 ALG10 CTDSP2 CCNC CPNE8 KCNN3 SCAND1 SIRAL2 SDHAF3 NRN1 RAB18 SEC13 PIH1D2 ZFP62 VTI1A MRPS22 RAP1GAP2 DCHS2 ZC3HC1 GBP3 MAN2C1 CDKN2A ZNF410 PUS10 PDGFB COA6 MTG1 TARS1 HIGD2A COQ4 RPL7A ZNF490 POLR3B AQR ADAMTSL2 SEC11A CPSF1 POLR1B SYNPO2 TSSC4 MTRF1 SF3B6 ZEB2 CCT7 ASAP1 CDC123 BCL6 FBXW8 NUP107
Column: 41467_2018_6247_MOESM4_ESM.xlsx-S1_14_ZZZ3_ChIP-seq_in_KD_D824A-Genebody
Caption: first investigated its role in ZZZ3 binding to chromatin. We performed ChIP-seq experiments in H**1**  Supplementary Data 1

Genes (286): TACO1 RAB18 AP5Z1 CDK5RAP1 FAIM PDGFB DPAGT1 ZNF462 EEFSEC OGFOD2 CCDC57 GRPEL2 OTUD7B KRR1 NDUFAF1 RRP15 ZER1 ALG10B SLC35A3 BAZ2A LAS1L TSLIG3B NUDCD3 CLK3 MRPL16 NFIA MTRF1 SOX5 MRPL3 HNRNPA1L2 TSSC4 UBIAD1 SYNPO2 KIF22 FZD1 NEU3 IPPK ZNF341 MTHFD2L AAR2 EEF1A1 TMEM242 MCAT ZNF205 PXK YJU2 ANTKMT ZMYM3 MTOR WDR24 GBA1 NRN1 CPPED1 SNRPB RBM28 SLC39A3 TEDC1 ZNF846 MTERF4 SHOX2 MRPL39 SAR1B DPP9 PYURF MECOM ANAPC5 NSD2 CCDC97 ZNF837 CPSF1 USPL1 ANXA2 CSTPP1 TSEN15 MTMR9 NSFL1C TLR6 MKRN2 B4GALT7 EIF3F SIRAL2 NUP54 TRDMT1 NDUFS7 ZC3HC1 SEMA3A ADPRHL1 DSTYK SELENOH CHCHD2 SCAND1 OPA1 POLR1B BCL6 EXD2 DDX1 NOL12 STX6 SF3A3 SLC44A1 CPLX2 TRMU TMX4 MRPL1 PRSS27 SEC11A FEM1B NKAP UQCC6 NR1H2 MRPS31 CAPNS1 KLHDC9 TTC4 ANKRD40 COMMD2 AURKAIP1 RUVBL1 ALG10 LMAN2 RAD54L2 IFT56 INO80B IFTAP TMEM41A FBXO22 AP1G1 ZSCAN9 RSPH3 BBS1 BRF2 ACSF3 FOXS1 TOP3B DRG2 ERI1 PRDM6 COQ3 HDAC8 C18orf21 TARS2 CYREN PSMF1 GMEB2 DMAP1 C8orf33 DCP1A ALKBH3 SNX16 PEMT MKRN3 EDC4 BLOC1S6 STARD3 DUS1L NPAS3 TBC1D13 CSNK1D TUBGCP3 BMS1 AP3S2 MDGA1 VPS25 ARL6IP4 ZNF710 IPO4 ACOT9 ZNF770 TUT1 EMC4 PCYT1A HOXC8 COPS7B BRWD3 MED18 THEM4 NGB ISY1 TMA16 EIF2B5 ZNF461 ZNF165 ZMPSTE24 TBC1D19 GET4 MRPL58 TOR1AIP1 NREP CHN2 DCAF10 RPL29 CTDSP2 ZFP62 ZNF391 AQR PLA2G7 STOML2 ATPAF1 MBTPS2 GOLGA3 TNRC18 NAA20 FOXN3 AGK STX16 CFAP298 MLEC MRPL44 C10orf88 SLC39A13 CYP2A6 RNF6 GTF3C5 PDCD2 FRA10AC1 POLR3B BCL9 KLHL20 MRPL48 KCTD5 EIF2D ZNF302 ZNF827 MNAT1 WDR36 ZBTB45 REXO4 SDHAF3 TEFM MTIF2 KCNJ5 CSTF2T DNAJC25-GNG10 DPY19L4 TARS1 WDR31 RPS7 GTF3C3 MEIS2 COPS4 CDC16 SEC22B MAN2C1 INTS5 CCNC UTP3 PGK1 LSG1 DHX33 AFG2B CCAR2 RTTN NDUFC2-KCTD14 TVP23B FAM220A SMG8 PHKA2 PHF21A FBXW8 MTG1 MFSD12 TTC23L DDX55 ATXN7L2 RFX3 VPS51 SLC33A1 RBBP5 GOLM2 VPS13B ZSCAN22 NXN MED23 C17orf75 ZNF579 COX16 GBP3 SNRNP27 BANP HDIP1 ZNF410 SEC13 PLEKHM3 RPL35 MRPS22 CACNG8
Column: 41467_2018_6247_MOESM4_ESM.xlsx-S1_14_ZZZ3_ChIP-seq_in_KD_D824A-Nearest_TSS
Caption: first investigated its role in ZZZ3 binding to chromatin. We performed ChIP-seq experiments in H**1**  Supplementary Data 1

Paper: PMC6138639 (part 5 of 5)
